Paper: PMC11982384
Gene lists read by software from the paper's tables and supplementary files (Rummagene). Names were converted to human gene symbols, whatever the organism studied; row order is not kept.

Column: 41598_2025_97166_MOESM2_ESM.xlsx-Supplementary_Table_1-Unnamed_2
Genes (56): MCM7 BOP1 CITED2 MAGED2 ETV5 TKT PIK3IP1 PIGW TAPBP CLIC3 DNMT1 NFKBIA TXNRD1 LYAR ADCY3 WBP1 MYBBP1A CALCOCO1 WDR62 TOMM40 MND1 ABHD4 SRM HMOX1 ETV4 SLC25A19 HMGCL ETV1 IDH1 NQO1 ROGDI FUCA1 RRP9 TMEM250 GSDME GSTP1 H3C3 GSTM4 PIR HFE LAMB2 CTPS1 OPTN YPEL5 COL13A1 CDKN1C PCMTD1 GADD45B SMIM14 POLR3G SLC19A1 CHMP1B HK2 SECTM1 ORC6 TCP11L2
